Paper: PMC4527362
Source: Rummagene, which extracts columns of genes from supplementary tables. Genes are given as human symbols even where the study used another organism, and not in the table's order.

Column: 12859_2015_Article_655.pdf-2-CGC
Genes (4): AGA, PCYT1A, CGA, ATM

Column: 12859_2015_Article_655.pdf-2-CCG
Genes (5): CAT, FLVCR2, MPG, DOCK11, SERPINA1
